Paper: PMC9582985
Gene lists read by software from the paper's tables and supplementary files (Rummagene). Names were converted to human gene symbols, whatever the organism studied; row order is not kept.

Column: Table_1.docx-0-Genes
Caption: consisting of 104 genes, which represented distinct inflammatory activities, were termed metagenes (37) ( **Supplementary Table 1**)  Click here for additional data file
Genes (100): AIF1, ARHGAP15, C1QA, C1QB, CCL5, CCR1, CCR2, CCR7, CD163, CD2, CD3D, CD48, CD53, CD74, CORO1A, CSF2RB, CXCL10, CXCL11, CXCL9, DOCK2, FCER1G, FGL2, GBP1, GMFG, GZMA, GZMK, HCK, HCLS1, HFE, HLA-A, HLA-B, HLA-C, HLA-DMA, HLA-DMB, HLA-DOA, HLA-DOB, HLA-DPA1, HLA-DPB1, HLA-DQA1, HLA-DQA2, HLA-DQB1, HLA-DQB2, HLA-DRA, HLA-DRB1, HLA-DRB3, HLA-DRB4, HLA-DRB5, HLA-E, HLA-F, HLA-G, IFI30, IFI44, IFI44L, IFIT1, IFIT3, IGDCC3, IGSF1, IGSF11, IGSF21, IGSF22, IGSF5, IGSF6, IGSF8, IL10RA, IL2RG, IL7R, INPP5D, IRF8, ISLR2, ITGB2, KLRK1, LAIR1, LAPTM5, LCK, LST1, MNDA, MS4A4A, MS4A6A, MX1, OAS1, OAS2, OAS3, PIK3CD, PTPRC, RAC2, RNASE6, RSAD2, SAMSN1, SELL, SELPLG, SH2D1A, SLA, SLAMF1, SLC7A7, SLCO2B1, STAT1, STAT4, TAP1, TFEC, TYROBP
